Paper: PMC3123260
Source: Rummagene, which extracts columns of genes from supplementary tables. Genes are given as human symbols even where the study used another organism, and not in the table's order.

Column: 1746-1596-6-48-S1.DOC-0-Genes; 1746-1596-6-48.nxml--Genes; 1746-1596-6-48.nxml--Unnamed_0
Caption: level of most of genes was higher in SCC than in ADC, particularly in CDH**1**  Additional file 1Table S1. Association of the level of promoter methylation with age, pack-years, tumor size and histoligic stage in NSCLC  Click here for file
Genes (6): PAX6 CDH1 IRX2 TIMP3 CALCA DAPK1
